Paper: PMC10879485
Source: Rummagene, which extracts columns of genes from supplementary tables. Genes are given as human symbols even where the study used another organism, and not in the table's order.

Column: 41420_2024_Article_1840.nxml-Table_2-Gene_name
Genes (8): ITPR1, DDIT3, ITPR3, ATF4, NLRP3, ITPR2, GAPDH, IL18
